Paper: PMC10249575
Source: Rummagene, which extracts columns of genes from supplementary tables. Genes are given as human symbols even where the study used another organism, and not in the table's order.

Column: 13054_2023_4516_MOESM1_ESM.docx-1-Cytokines
Caption: trial was performed in four academic and non-academic ICUs in the Netherlands between March 202**1**  Additional file 1. Supplementray figures and tables
Genes (5): IL6, IL2, IL10, IFNG, IL17A
